Source: Rummagene, which extracts columns of genes from supplementary tables. Genes are given as human symbols even where the study used another organism, and not in the table's order.

Genes (113): AFF1, ARNT2, ATF3, ATF4, ATF7, ATRX, BRD8, BTAF1, BTG2, CEBPB, CNOT7, CREB1, CREM, CUX1, DRAP1, E2F1, E2F3, E2F4, E2F5, EGR1, ELF2, ELK1, ELK3, EP300, ERF, ETS1, ETS2, ETV1, ETV6, FOXD3, FOXK2, FOXM1, FOXP1, FOXP4, FUBP1, GABPA, GLI2, GLI3, GTF2I, HCFC1, HDAC1, HDAC2, HES6, HIRA, HSF1, JUNB, JUND, KLF7, LMO4, MBD1, MECOM, MEF2A, MEF2B, MEF2D, MEIS2, MNT, MSX1, MSX2, MTA1, MTF1, MYCN, NFAT5, NFKB2, NFX1, NFYA, NFYC, NR1D2, NR1H2, NR6A1, PA2G4, PAX3, PAX6, PBX1, PCGF2, PHF5A, PITX2, PML, PRDM2, PTTG1, RARA, RXRA, RXRB, SALL1, SALL2, SATB1, SIX5, SMAD1, SMAD3, SMAD4, SMAD5, SOX2, SOX21, SRF, STAT1, STAT2, STAT3, STAT6, TAF11, TAF6L, TAF7, TBX3, TCEA1, TCEA2, TCF19, TCFL5, TEAD1, TEAD2, TEAD3, TEAD4, TGIF2, VDR, XBP1, ZNF24
Column: ddn235_ddn235_Table6.xls-ST6-Supplementary_Table_6; ddn235_ddn235_Table4.xls-ST4-Supplementary_Table_4
Caption: [Supplementary Data]

Genes (68): ACBD7, ADAMTS16, ADAMTS7, AMIGO3, ARL10, ARL4D, CASZ1, CEP68, DNAH1, FGD1, FOXD3, FZD2, GABRR3, GDF6, H1-3, H1-4, H2BC11, H3C2, H4C6, HHIPL2, HOXB9, HOXC5, HOXD9, IGF2BP1, INHBE, INSM1, KCNG2, KIF15, MTCL2, MTERF3, MTMR11, NAPRT, NUGGC, PAQR7, PHF21B, PLPPR5, PRDM12, PRH1, PROCR, RAB42, RHEBL1, RPRM, SETD1B, SHROOM3, SLCO5A1, SOX3, SPSB4, ST6GALNAC3, STOX2, SYT6, TCF15, TIGD3, TLCD3B, TMEM116, TMEM255B, TMTC4, TRIM61, TSPAN6, UCN, UPK2, WNT7A, ZNF157, ZNF417, ZNF426, ZNF454, ZNF660, ZNF667, ZNF669
Column: ddn235_ddn235_Table8.xls-ST8-Supplementary_Table_8
Caption: [Supplementary Data]

Genes (62): AARS1, ABCF1, ABCF2, ABCF3, ADD1, AHCY, ALDH9A1, ARHGAP1, ATPAF1, CAPG, CDKN1C, COL18A1, COL1A1, DKC1, DNMT3B, EIF3A, EIF3B, EIF3C, EIF3D, EIF3E, EIF3F, EIF3G, EIF3H, EIF3I, EIF3J, EIF3K, EIF3L, EIF4G1, EIF4G2, EIF4G3, FTSJ3, GOT2, GSN, HK1, KIF4A, LAMA5, MRM2, NOTCH1, NOTCH2, NOTCH3, NRP1, NRP2, PALLD, PCNA, PES1, PRPF19, PRPF3, PUM2, RAP1A, RAP1B, SLC7A1, SLC7A11, SLC7A5, SLC7A6, SNAI2, SRSF10, TAX1BP1, TAX1BP3, TCF3, THOP1, TPD52, UQCR11
Column: ddn235_ddn235_Table2.xls-ST2-Supplementary_Table_2
Caption: [Supplementary Data]

Genes (241): ABCC4, ABCD1, ADM, ADPRS, AGAP1, AGRN, ALOX12, ANAPC5, ANKS6, APLP1, ARL8B, ARRDC1, ASAP2, ASB8, ATP2C1, ATP8B2, ATXN3, ATXN7L3, BAZ2A, BCAT1, BMPR2, BRD4, BRK1, BRMS1, BRSK2, CAMSAP1, CBL, CCDC125, CCDC80, CCND1, CDAN1, CDH6, CDKN2A, CENPQ, CHFR, CLTA, COL11A1, COL12A1, COL8A1, COPG1, CREB1, CREBBP, CRIM1, CRMP1, CSTF1, CTF1, CUEDC1, CUL1, CUTA, CYBB, CYLD, DAPK1, DCLRE1C, DCX, DDX19A, DDX46, DDX6, DHX29, DIAPH2, DLC1, DNMT3A, E2F3, EAF1, EHMT1, EIF2S3, EPN1, EXT1, FAM89B, FBN1, FLRT2, FSTL1, GLIPR2, GNAI3, GOLPH3L, GPC1, HBZ, HIC2, HILPDA, HMG20A, HNRNPA2B1, HNRNPK, HNRNPM, HOXC6, HPS5, HS2ST1, HSPA1A, HTR2B, IER5L, IGDCC3, IMPA2, ING3, INPPL1, KCNJ8, KDM1A, KDM3A, KIF3B, KLHL2, KPNA6, KRIT1, LACTB2, LAMA1, LAMB1, LIMK1, LOXL3, LUC7L, LYST, MAP3K1, MAP4K4, MED22, MEIS1, METAP2, MGAT4B, MIER1, MIMS2, MKNK2, MN1, MOB3B, MRPL22, MRPL30, MRPS9, MSH6, MSI1, MTR, MYDGF, MYH9, MYLIP, MYOF, NARS1, NCKAP5L, NCLN, NES, NIPBL, NIPSNAP2, NNAT, NONO, NOTCH2, NR2C1, NUB1, NUCKS1, NUMB, NUP133, NUP58, OXCT1, OXSR1, P3H2, P4HB, PAX7, PDCD5, PDXK, PELO, PEX19, PHLDA1, PIAS3, PIK3C3, PIN1, PLXDC2, POLR1A, POLR2B, PPP2R1B, PRIMA1, PRPF4, PSMD11, PTPRA, RAB3GAP2, RAD23B, RANBP10, RANGAP1, RAVER1, RBBP7, REV1, RGMA, RHOT1, RIN1, RPF1, RPL15, RPS6KB1, RTRAF, RUNX2, SACS, SCAP, SCARF2, SDK2, SEMA3F, SEMA6A, SERPINE1, SFPQ, SHOC2, SLC20A2, SLC25A1, SLC30A7, SLC7A5, SMC6, SMG7, SPATS2, SRGAP1, SRRM4, SSBP2, STK36, STT3A, STUB1, TAGLN, TBC1D12, TEKT2, TENM2, TGFB2, TMCC1, TMEM123, TNFRSF12A, TOP2A, TPBG, TPRN, TRAPPC6B, TRHDE, TRIM28, TSPAN12, TSPYL4, TTYH3, TULP3, U2SURP, UBE3B, ULK1, ULK2, UPF3A, USP10, USP22, USP32, UTP14C, VAV2, VEGFA, VEZF1, WDR89, XPO4, YAP1, YKT6, YWHAG, ZMYM4, ZNF254, ZNF275, ZNF304, ZNF317, ZYX
Column: ddn235_ddn235_Table9.xls-ST9-Unnamed_5
Caption: [Supplementary Data]

Genes (835): ABL1, ACTB, ACTR1B, ACVR1B, ACVR2A, ADM, ADORA2A, ADRA2A, AEBP2, AFF1, AGRN, AKAP13, AKT1, ALYREF, ANP32A, AP2A2, APBA2, APBB1, APBB2, APC, APEX1, APLP1, APLP2, APP, ARHGAP35, ARID1A, ARID3A, ARID4B, ARNT2, ASXL1, ATF2, ATF3, ATF4, ATF5, ATF7, ATF7IP, ATM, ATN1, ATP2B4, ATP2C1, ATRX, ATXN3, BASP1, BAZ2A, BCKDHA, BCL10, BCL9L, BCLAF1, BCOR, BCR, BHLHE40, BIRC2, BMP7, BMPR1A, BMPR2, BPTF, BRD7, BRD8, BRF2, BTAF1, BTF3, BTG1, BTG2, BTRC, CALR, CAMK2D, CAMKK2, CARM1, CASK, CASP3, CAV1, CAVIN1, CBFB, CBX1, CBX3, CBX5, CCNA2, CCNB1, CCND1, CCND2, CCNDBP1, CCNH, CCNK, CCNT2, CD44, CDC25B, CDC42, CDC5L, CDCA4, CDK2, CDK3, CDK7, CDK8, CDK9, CDKN1A, CDKN1B, CDKN1C, CDR2, CEBPB, CEBPZ, CENPF, CHAF1A, CHD1, CHD2, CHD3, CHD4, CHMP1A, CIAO1, CITED2, CNBP, CNN1, CNOT7, COP1, COPS5, CRABP2, CREB1, CREB3L4, CREBBP, CREBL2, CREM, CRK, CRKL, CRTC1, CSNK1E, CTBP1, CTBP2, CTDSP1, CTDSP2, CTDSPL, CTNNB1, CTNNBIP1, CUL1, CUL4A, CUX1, CXCL12, DAP3, DAXX, DCLK1, DDB1, DDB2, DDX5, DDX54, DEAF1, DEDD, DEK, DHX9, DIXDC1, DKK3, DLL1, DMTF1, DNAJA3, DNAJB6, DNMT1, DNTTIP1, DR1, DRAP1, DUSP1, DUSP22, DUSP3, DUSP4, DVL1, DYRK1B, E2F1, E2F3, E2F4, E2F5, E2F7, ECT2, EDF1, EEF1D, EGR1, EID1, EIF2S1, EIF4G2, ELF2, ELK1, ELK3, ELL, ELL2, ELOA, ELOB, ELOC, ELP1, ELP2, ELP3, ENO1, EP300, EPC1, EPN2, ERBB2, ERBIN, ERCC2, ERCC3, ERF, ESRRA, ETF1, ETS1, ETS2, ETV1, ETV6, EWSR1, EZH2, F2R, FADD, FGFR1, FHIT, FKBP1A, FLII, FN1, FOS, FOSB, FOXA2, FOXD3, FOXK2, FOXM1, FOXN3, FOXO1, FOXO3, FOXP1, FOXP4, FRAT1, FUBP1, FUBP3, FZD2, FZD3, FZD6, FZD7, GABPA, GABPB2, GAS6, GJA1, GLI2, GLI3, GLMN, GNA12, GNA13, GNAQ, GRB10, GRB2, GRIP1, GRK2, GRN, GSK3B, GSTP1, GTF2A1, GTF2A2, GTF2B, GTF2F1, GTF2F2, GTF2H4, GTF2I, GTF3C1, GTF3C2, GTF3C3, GTF3C4, GTF3C5, HCFC1, HDAC1, HDAC10, HDAC2, HDAC3, HDAC5, HDAC7, HDAC9, HES1, HES6, HGS, HIF1A, HINFP, HIP1, HIPK2, HIRA, HLTF, HMGA1, HMGA2, HMGB1, HMGB2, HMGN2, HMGN5, HNRNPA1, HNRNPAB, HNRNPK, HOXA2, HRAS, HSBP1, HSF1, HSP90B1, HTATIP2, ID1, ID2, ID3, ID4, IFNAR1, IFRD1, IGF2, IGFBP2, IGFBP3, IGFBP4, IGFBP5, IKBKB, IL2RA, IL6ST, ILF2, ILF3, ILK, ING1, INHBE, INPPL1, IQGAP1, IRAK1, ITGA5, ITGA6, ITGAV, ITGB1, ITSN1, IVNS1ABP, JARID2, JAZF1, JMJD1C, JUN, JUNB, JUND, JUP, KAT2A, KAT6A, KAT6B, KHDRBS1, KHDRBS3, KLF16, KLF5, KLF6, KLF7, KMT2A, KPNA2, KRAS, LAMTOR3, LBH, LEP, LEPR, LGALS1, LHCGR, LIMD1, LITAF, LMCD1, LMNA, LMO4, LRCH4, LRRFIP2, LYN, MACF1, MAFF, MAGED1, MAML1, MAP2K1, MAP2K5, MAP2K7, MAP3K1, MAP3K11, MAP3K2, MAP4K4, MAPK1, MAPK14, MAPK3, MAPK7, MAPK8, MAPK8IP1, MAPKAPK2, MAPKAPK3, MAX, MAZ, MBD1, MBD2, MBD3, MCM5, MCM7, MCRS1, MDM2, MDM4, MECOM, MECP2, MED1, MED12, MED13, MED14, MED15, MED16, MED17, MED22, MED24, MED27, MED28, MED30, MED4, MEF2A, MEF2B, MEF2D, MEIS2, MEN1, MIF, MNAT1, MNT, MPG, MRTFB, MSX1, MSX2, MTA1, MTF1, MTPN, MXD3, MXD4, MXI1, MYBBP1A, MYBL2, MYCBP2, MYCN, MYD88, MYEF2, MYH9, MYO6, MZF1, NAA15, NAB1, NAB2, NACC1, NAE1, NAP1L1, NCAM1, NCOA1, NCOA2, NCOA3, NCOA4, NCOA5, NCOA6, NCOR1, NCOR2, NDN, NEK6, NELFE, NFAT5, NFATC2IP, NFE2L1, NFE2L2, NFKB2, NFKBIA, NFKBIB, NFX1, NFYA, NFYC, NKRF, NME1, NME2, NOLC1, NOTCH1, NOTCH2, NOTCH3, NR1D2, NR1H2, NR2F1, NR2F2, NR2F6, NR6A1, NRAS, NRG1, NRIP1, NRIP2, NSD1, NSMCE3, NUP62, OGT, ORC1, ORC2, PA2G4, PABPN1, PAK2, PARD3, PARP1, PATZ1, PAWR, PAX3, PAX6, PBX1, PCGF2, PDCD11, PDCD4, PDGFA, PDLIM1, PDPK1, PEA15, PEBP1, PEG10, PELP1, PER1, PFDN5, PFN1, PHB1, PHF12, PHF5A, PIAS3, PIAS4, PIN1, PITX2, PKN1, PKN2, PKNOX1, PLK2, PMF1, PML, PODXL, POLR1C, POLR2A, POLR2B, POLR2C, POLR2E, POLR2F, POLR2G, POLR2I, POLR2J, POLR2L, POLR3H, POLRMT, POMC, POU2F1, PPARD, PPIE, PPM1D, PPP1CC, PPP1R8, PPP2R5C, PPP3CA, PPP4C, PPP5C, PQBP1, PRDM2, PRDM4, PRDX1, PREB, PRIM1, PRIM2, PRKAR1A, PRKAR2A, PRKAR2B, PRKCA, PRKCI, PRKDC, PRMT2, PRPF6, PSEN1, PSMC3, PSMC5, PSMD14, PSMD9, PTBP1, PTEN, PTGES2, PTK2, PTMA, PTMS, PTPN1, PTPN11, PTTG1, PURB, PXN, PYCARD, PYGO2, RAC1, RAC3, RAF1, RALBP1, RAP1A, RAPGEF1, RARA, RARG, RASA1, RBBP7, RBBP8, RBFOX2, RBM14, RBM39, RBPJ, RBX1, RCAN1, RELA, RFXANK, RGS12, RHOA, RHOB, RHOC, RING1, RIPK2, RNF11, RNF14, RNF2, RNF6, RNPS1, RO60, RPL6, RPL7A, RRN3, RSF1, RUVBL1, RXRA, RXRB, SAFB, SALL1, SALL2, SALL4, SAP18, SAR1A, SART3, SATB1, SCAP, SEC61A1, SERPINE1, SERTAD1, SET, SF1, SFPQ, SFRP1, SGK1, SH3BP2, SHC1, SIK2, SIN3A, SIN3B, SIRT1, SIRT2, SIX5, SKI, SKIL, SLC19A2, SLC20A1, SLC2A4RG, SLC3A1, SMAD1, SMAD2, SMAD3, SMAD4, SMAD5, SMARCA4, SMARCA5, SMARCC1, SMARCC2, SMARCD1, SMARCD3, SMARCE1, SMURF1, SMURF2, SNAPC3, SNAPC4, SNAPC5, SND1, SNRPC, SNW1, SNX6, SOCS3, SOX10, SOX11, SOX12, SOX2, SOX21, SOX9, SP1, SP2, SP3, SPEN, SPHK2, SQSTM1, SRA1, SREBF1, SREBF2, SRF, SSB, SSRP1, STAG2, STAMBP, STAT1, STAT2, STAT3, STAT5B, STAT6, STK4, STRAP, STUB1, SUFU, SUMO1, SUMO3, SUPT16H, SUPT3H, SUPT4H1, SUPT5H, SUV39H1, SUZ12, SYNJ2BP, TAB1, TAB2, TADA2A, TADA3, TAF1, TAF11, TAF15, TAF1B, TAF3, TAF6L, TAF7, TAF9, TAGLN, TARBP2, TARDBP, TAT, TBL1X, TBL1XR1, TBPL1, TBX3, TCEA1, TCEA2, TCERG1, TCF12, TCF19, TCF20, TCF3, TCF4, TCF7, TCF7L1, TCF7L2, TCFL5, TCOF1, TDG, TEAD1, TEAD2, TEAD3, TEAD4, TFAP4, TFCP2, TFDP1, TFDP2, TFG, TGFB1, TGFBR1, TGFBR3, TGIF2, THOC1, THRAP3, TIAL1, TIAM1, TIMELESS, TIMP1, TLE1, TLE3, TLE5, TMF1, TMPO, TNFRSF1A, TNFSF10, TOP1, TOP2A, TOPBP1, TOPORS, TP53, TP53BP1, TP53BP2, TRAF2, TRAF3, TRAPPC2, TRIM13, TRIM16, TRIM24, TRIM27, TRIM28, TRIM38, TRIP11, TRIP13, TRIP4, TRRAP, TSC2, TSC22D1, TSC22D3, TSG101, TTF1, TTF2, TXN, TXNIP, TXNRD1, UBA3, UBA52, UBE2I, UBP1, UBTF, UCP2, UPF1, VAPA, VDR, VEGFA, VEZF1, VHL, VPS39, VPS4B, VPS72, VRK1, WIPF1, WWP1, WWTR1, XAB2, XBP1, XIAP, XRCC6, YAP1, YBX1, YBX3, YWHAH, YWHAQ, YWHAZ, YY1, ZBTB10, ZBTB14, ZBTB18, ZBTB4, ZBTB7A, ZMYND11, ZNF143, ZNF146, ZNF148, ZNF224, ZNF24, ZNF254, ZNF263, ZNF274, ZNF281, ZNF367, ZNF384, ZNF423, ZNF496, ZNF589, ZNF593, ZNF76, ZNHIT3
Column: ddn235_ddn235_Table5.xls-ST5-Supplementary_Table_5
Caption: [Supplementary Data]

Genes (107): ANKRD1, ANO8, ARID1B, ATAD2, ATP6V1G1, BAMBI, BMP7, BUB1B, BUB3, CABLES1, CACNA2D1, CAPZA2, CAVIN3, CCN2, CDC14B, CDK14, CDYL, COL12A1, DHDDS, DHRS3, DPPA4, DPYSL2, DPYSL3, DTNA, DUSP12, DUSP6, EXOSC9, FBXW11, FGFR1, FGFR2, FOXO1, FRAT2, FUS, GJA1, H2AJ, ICMT, IER5L, IRX2, JADE1, JARID2, JPT1, JUP, KAT6A, KATNBL1, KIAA1143, KIF15, KLF5, KLHL5, LARGE1, LINGO1, LRRN1, MAN2C1, MED12, MLLT10, MSC, MTM1, NEBL, NUCKS1, OBI1, OGA, ORC1, PARG, PIPOX, PLPP1, PNISR, PPP2R1B, PPP2R3A, PTPN2, RAD54B, RIF1, RNF24, ROR1, RPS18, RPS3A, SALL1, SET, SFRP1, SFRP2, SKA2, SKIL, SLC44A1, SNRPN, SOX2, SPAG9, SPRED1, SRSF4, STAT3, TAF12, TALDO1, TBL1XR1, TCF20, TCF7L1, THBS2, TLE3, TNC, TNRC6A, TOP2A, TRIM24, TSC22D1, UBE2D3, UBR5, URM1, USP7, ZEB2, ZFP36L1, ZIC1, ZIC2
Column: ddn235_ddn235_Table3.xls-ST3-Supplementary_Table_3
Caption: [Supplementary Data]

Genes (1078): AATF, ABL1, ABL2, ACACA, ACIN1, ACP1, ACTB, ACTG1, ACTN1, ACTN4, ACVR1B, ADAM10, ADAM15, ADAMTS1, ADAR, ADM, ADRA2A, AFF1, AGO2, AHCY, AIMP1, AJUBA, AK2, AKAP12, AKAP13, AKT1, AKT2, AKT3, ALDH1A1, AMACR, ANAPC5, ANP32A, ANXA1, ANXA11, ANXA2, ANXA7, APBB1, APBB2, APC, APOE, APP, ARAF, ARF1, ARHGAP5, ARHGEF1, ARHGEF2, ARID3A, ARL1, ARL3, ARRB2, ATF2, ATF3, ATF4, ATF5, ATM, ATP5F1B, ATP5IF1, ATP5MC1, ATP5MC2, ATP5PB, ATP6AP1, AXL, B4GALT2, B4GALT7, BAMBI, BAP1, BARD1, BAX, BCAR1, BCAR3, BCAT1, BCL10, BCL2L1, BCL2L11, BCR, BID, BIN1, BIRC5, BIRC6, BLM, BMP7, BMPR1A, BMPR2, BRD4, BRF2, BSG, BTG1, BTG2, BTG3, BTRC, BUB1B, BUB3, C1QBP, CABLES1, CACNA2D2, CADM1, CALM1, CALM3, CALR, CAMKK2, CAPN1, CAPNS1, CAPRIN1, CAPZA1, CASC3, CASP2, CASP3, CAST, CAV1, CBFB, CBLB, CBX1, CCDC6, CCN1, CCN2, CCNA2, CCNB1, CCND1, CCND2, CCNF, CCNG1, CCNI, CCNL2, CCT2, CCT3, CCT5, CCT7, CD24, CD44, CD46, CD47, CD63, CD81, CD99, CDC16, CDC25B, CDC27, CDC37, CDC42, CDC42BPB, CDCA4, CDCA7, CDH2, CDH4, CDK10, CDK11B, CDK13, CDK19, CDK2, CDK2AP1, CDK3, CDK4, CDK5, CDK6, CDK7, CDK9, CDKN1A, CDKN1B, CDKN1C, CDKN3, CDT1, CEBPB, CENPF, CEP43, CFDP1, CFL1, CHEK1, CHERP, CHKA, CHMP1A, CIRBP, CITED2, CKLF, CKS1B, CKS2, CLCN7, CLIP1, CLK1, CLN3, CLTC, CLU, CNN1, CNOT7, CNOT8, CNP, CNTFR, COL18A1, COL1A1, COL2A1, COL4A1, COL4A2, COL6A1, COL6A2, COL6A3, COPE, COPS5, CORT, COX17, CPSF4, CRABP2, CREB1, CREBBP, CREM, CRIP2, CRK, CSE1L, CSF1R, CSNK1D, CSNK1E, CSNK2A1, CSNK2A2, CSNK2B, CST3, CTBP1, CTBP2, CTDSPL, CTNNA1, CTNNB1, CTNNBIP1, CTSB, CTSC, CTSD, CTSL, CTSV, CUL1, CUL3, CUL4A, CUL5, CUL7, CUX1, CXCL12, CYP20A1, DAP, DAP3, DAXX, DBN1, DCBLD2, DCHS1, DCTN2, DDB1, DDR1, DDX11, DDX21, DDX3X, DDX5, DDX56, DERL2, DGKZ, DHCR7, DHFR, DHPS, DIABLO, DICER1, DIRAS1, DKC1, DKK3, DLG1, DLG5, DLGAP5, DLL1, DMTF1, DNAJA1, DNAJA2, DNAJA3, DNAJB1, DNAJB2, DNAJB6, DNAJC2, DNM2, DOK1, DPH1, DSP, DTYMK, DUSP1, DUSP22, DUSP6, DVL1, DYNC1H1, DYRK1B, E2F1, E2F3, E2F4, E2F7, EBNA1BP2, EDF1, EDNRB, EEF1D, EEF1E1, EEF2K, EFEMP2, EFNB1, EFNB3, EGLN3, EGR1, EI24, EIF1AY, EIF2AK1, EIF3I, EIF4A1, EIF4B, EIF4E, EIF4EBP1, EIF4G2, EIF5A, ELAVL1, ELK1, ELL, ELOA, EMP3, ENO1, EP300, EPB41L3, EPHA2, EPHB2, EPHB3, EPHB4, EPS15, ERBB2, ERBB3, ERCC3, ERF, ESPL1, ESRRA, ETFB, ETS1, ETS2, ETV6, EWSR1, EXTL3, EZH2, EZR, F11R, F2R, FADD, FADS1, FADS2, FANCA, FANCL, FASN, FASTKD4, FBLN1, FBN2, FBXW11, FDXR, FGFR1, FGFR2, FGFR3, FGFRL1, FHIT, FKBP1A, FKBP1B, FKBP4, FLOT1, FN1, FOS, FOXA2, FOXM1, FOXO1, FOXO3, FRS2, FSCN1, FTH1, FTL, FURIN, FXN, FYN, FZD3, G6PD, GABARAP, GADD45GIP1, GAK, GAP43, GAS1, GAS6, GBF1, GCNT1, GDF11, GDF15, GFM1, GFRA1, GGA1, GGA2, GIPC1, GJA1, GLI2, GLI3, GLMN, GMEB1, GNA11, GNA12, GNAI2, GNAQ, GNG2, GNG4, GNL3, GPC1, GPC3, GPC4, GPI, GPX1, GPX3, GPX4, GRB10, GRB2, GRK2, GRN, GSK3B, GSN, GSTM1, GSTP1, GTF2B, GTPBP1, HADHA, HADHB, HDAC1, HDAC10, HDAC2, HDAC3, HDAC5, HDAC6, HDGF, HES1, HGS, HIF1A, HIP1, HIPK1, HIPK2, HK1, HLA-DRB1, HMGA1, HMGA2, HMGB1, HMGCR, HMGN1, HMMR, HMOX1, HNRNPA0, HNRNPA1, HNRNPA2B1, HNRNPAB, HNRNPC, HNRNPD, HNRNPF, HNRNPK, HNRNPM, HNRNPR, HNRNPU, HRAS, HSD11B2, HSF1, HSH2D, HSP90B1, HSPA1A, HSPA5, HSPB8, HSPD1, HSPG2, ICAM3, ICMT, ID1, ID2, ID3, ID4, IFIT3, IFITM3, IFNAR1, IGBP1, IGF1R, IGF2, IGF2R, IGFBP2, IGFBP3, IGFBP4, IGFBP5, IGFBP7, IK, IKBKB, IL13RA1, IL27RA, IL2RA, IL6ST, ILF2, ILF3, ILK, IMPDH1, IMPDH2, ING1, ING5, INPP4A, INSIG1, INSR, IP6K2, IRS1, IRS2, ITCH, ITGA3, ITGA5, ITGA6, ITGAV, ITGB1, ITGB5, IVNS1ABP, JARID2, JUN, JUNB, JUND, JUP, KAT6B, KDM3B, KHDRBS1, KIF11, KIF13A, KIF2C, KLC2, KLF5, KLF6, KMT2A, KRT8, LAMA1, LAMA2, LAMA5, LAMB1, LAMC1, LAPTM4B, LATS1, LDHA, LEP, LEPR, LGALS1, LGALS3, LGR4, LIFR, LIG1, LIMK1, LITAF, LMNA, LOX, LPAR2, LPIN1, LRIG1, LRP1, LRP2, LRPAP1, LTBP1, LTBP3, LUM, LY6E, LYN, LZTS1, LZTS2, MAD1L1, MAD2L1, MAFF, MAGED1, MAGED2, MAGED4, MAP2K1, MAP2K2, MAP2K4, MAP2K5, MAP2K7, MAP3K1, MAP3K11, MAP3K2, MAPK1, MAPK12, MAPK14, MAPK3, MAPK6, MAPK7, MAPK8, MAPKAPK2, MAPRE1, MAPRE2, MAX, MAZ, MBD1, MBD2, MBD3, MCAM, MCL1, MCM2, MCM3, MCM5, MCM7, MCTS1, MDK, MDM2, MDM4, MECOM, MECP2, MED1, MED28, MEN1, MEST, METAP2, METTL3, MFN2, MGAT4B, MICA, MIF, MKI67, MMP14, MMP15, MMP2, MMP24, MNAT1, MNT, MOG, MORF4L1, MSI1, MSI2, MST1R, MSX1, MSX2, MT2A, MTA1, MTAP, MTCH1, MTHFD1, MVP, MXD4, MXI1, MYBBP1A, MYBL2, MYCL, MYCN, MYD88, MYH10, MYL9, NAA10, NAB2, NAMPT, NAP1L1, NASP, NBN, NCAM1, NCK2, NCOA1, NCOA2, NCOA3, NCOA4, NCOA6, NDE1, NDN, NDUFV1, NELFE, NEU1, NF2, NFAT5, NFKB2, NFKBIA, NFKBIB, NKIRAS2, NME1, NME2, NOL8, NOTCH1, NOTCH2, NPDC1, NPM1, NR1H2, NR6A1, NRAS, NRDC, NRG1, NRG4, NRIP1, NSMCE3, NUDC, NUP62, NUP98, OAZ1, ODC1, OGFR, OPTN, PA2G4, PAFAH1B1, PAK4, PALM, PAPPA, PARK7, PARP1, PAWR, PAX3, PAX6, PBX1, PCBP4, PCGF2, PCNA, PCYT1A, PDAP1, PDGFA, PDGFC, PDIA3, PDLIM2, PDPK1, PDS5B, PEA15, PEBP1, PEG10, PELP1, PEMT, PER1, PFDN5, PFN1, PFN2, PGK1, PHB1, PHC1, PHLDA2, PIDD1, PIK3CB, PIK3CD, PIK3R2, PIN1, PITPNA, PITX2, PKM, PKN1, PLA2G6, PLAAT3, PLAUR, PLCD1, PLEC, PLIN2, PLK1, PLK2, PLP1, PLSCR1, PMAIP1, PML, PNN, PNPT1, POLD4, POLL, POLR2J, POMC, POR, PPARD, PPAT, PPIA, PPM1D, PPM1G, PPP1CA, PPP1CC, PPP1R12C, PPP1R15A, PPP1R8, PPP2CA, PPP2R1A, PPP2R5C, PPP3CA, PPP5C, PPT1, PRCC, PRDM4, PRDX1, PRDX3, PRDX4, PREB, PRKAR1A, PRKAR2B, PRKCA, PRKCI, PRKCSH, PRKRA, PRMT5, PRNP, PRPF19, PRPF8, PRRX2, PRUNE1, PSAP, PSEN1, PSMB2, PSMC1, PSMC3, PSMC4, PSMC5, PSMD2, PSME2, PSMF1, PTEN, PTK2, PTMA, PTN, PTP4A3, PTPN1, PTPN11, PTPN14, PTPN2, PTPRA, PTPRF, PTPRG, PTPRS, PTTG1, PVR, QSOX1, RAB1A, RABGEF1, RAC1, RACK1, RAF1, RALA, RALBP1, RALGDS, RAP1B, RAPGEF1, RAPGEF2, RARA, RARG, RASA1, RASSF4, RB1CC1, RBBP4, RBBP7, RBBP9, RBFOX2, RBM3, RBM5, RBM6, RBP1, RBPJ, RCAN1, RCE1, RELA, RFC1, RGL2, RGS2, RGS4, RHOA, RHOB, RHOC, RING1, RIPK2, RPL23A, RPS19, RPS27, RPS3A, RPS4X, RPSA, RRM1, RRM2, RUVBL1, RUVBL2, RXRA, RXRB, RYK, S100A11, SAE1, SALL2, SART1, SART3, SBF1, SCAF11, SCAMP2, SCAMP3, SCAMP4, SDC2, SEC61A1, SEMA3F, SEMA6A, SENP1, SERPINE1, SERPINF1, SERPINH1, SERTAD1, SESN1, SET, SF1, SF3A2, SF3A3, SF3B2, SF3B3, SFN, SFRP1, SFRP2, SGK1, SH3BP2, SHB, SHC1, SIN3A, SIRT1, SKI, SKIL, SKP1, SLC12A4, SLC1A3, SLC29A1, SLC29A2, SLC3A2, SLC7A5, SMAD1, SMAD2, SMAD3, SMAD4, SMAD5, SMARCA4, SMARCA5, SMARCE1, SMO, SMOX, SMYD3, SOCS3, SOD1, SOX9, SP1, SPARC, SPHK2, SPINT2, SPRED1, SPRY4, SPTBN1, SRA1, SREBF1, SRF, SRSF1, SRSF2, SRSF3, SRSF5, SS18, SSR1, STAMBP, STARD10, STARD13, STAT1, STAT3, STAT5B, STAT6, STAU1, STK11, STK17B, STMN1, STRAP, STUB1, SUFU, SUMO1, SUMO2, SUMO3, SURF1, SURF4, SURF6, SUV39H1, SUZ12, SYMPK, TACC1, TAF7, TAX1BP3, TBC1D8, TBPL1, TCF12, TCF19, TCF3, TCF4, TCF7, TCOF1, TCP1, TEAD4, TERF1, TFDP1, TFG, TFRC, TGFB1, TGFBR1, TGFBR3, THBS1, THBS2, THOC1, THY1, TIAL1, TIAM1, TIMELESS, TIMP1, TIMP2, TIMP3, TJP1, TMSB10, TMSB4X, TNC, TNFAIP8, TNFRSF12A, TNFRSF19, TNFRSF1A, TNFRSF21, TNFRSF6B, TNFSF10, TNK2, TNKS, TOB1, TOP1, TOPORS, TP53, TP53BP1, TP53I11, TP53INP1, TPM1, TPM2, TPM3, TPT1, TPX2, TRAF2, TRAF4, TRAP1, TRIB1, TRIM25, TRIM28, TRIM35, TRIT1, TRO, TRRAP, TSC2, TSC22D1, TSG101, TSN, TSPAN3, TSPAN31, TTK, TUSC2, TXN, TXNIP, TXNL1, TXNRD1, TYMS, TYRO3, UBA1, UBC, UBE2B, UBE2C, UBE2E3, UBE2V2, UBTF, UCHL1, UCP2, UGCG, UNC119, UPP1, USP21, USP3, USP7, USP9X, VCAN, VDAC1, VDR, VEGFB, VEGFC, VHL, VIM, VPS28, VRK3, VTI1B, WARS1, WASF2, WEE1, WNT5A, XBP1, XIAP, XPC, XRCC1, XRCC2, XRCC3, XRCC6, XRN2, YAP1, YBX1, YBX3, YME1L1, YPEL3, YTHDF2, YY1, ZDHHC17, ZFP36L1, ZFP36L2, ZMYND11, ZNF148, ZNF639, ZPR1, ZYX
Column: ddn235_ddn235_Table7.xls-ST7-Supplementary_Table_7
Caption: [Supplementary Data]

Paper: PMC2566525
